Paper: PMC7547021
Source: Rummagene, which extracts columns of genes from supplementary tables. Genes are given as human symbols even where the study used another organism, and not in the table's order.

Column: 41467_2020_18857_MOESM16_ESM.xlsx-Tabelle1-Gene
Caption: mutational burden than those without H. pylori infection: within the CIN subtype, which with **13**  Supplementary Data 13
Genes (230): SLFN5, FRMD7, ZNF584, KCNJ8, ZNF404, SREK1IP1, MDGA1, FAP, ALAD, PLEKHG4, VPS54, EPHA1, SESTD1, RGS22, SIPA1L1, ALG10, CDKN2A, REPS1, ALG1, FEM1A, PTPN14, AXL, MYH2, CAPN5, GALNT5, EYA4, SCN3A, STAT1, SPSB3, AVIL, RB1CC1, DNAJC14, ADCY3, OGDHL, PRPF40B, NCR2, EDAR, GPR139, AP2M1, CDC42EP4, FOXD4L1, UNC5C, BUD23, PPP1R13L, GTF2H4, SLC35G2, SEZ6, HTRA1, BSPRY, MYT1, ANKFN1, LRRC8C, CLPB, RIBC1, CLUH, CEP104, LRRC14B, TCF3, RAPH1, RBM4, ATP8B1, CROT, TMC2, MS4A8, BICD1, ZNF804A, MLLT10, PSMC1, ZNF462, CCDC62, BCL11B, SEC63, RXRG, PRKAR2B, SLC8A2, TBC1D9B, EXOC1, KLHL25, SLC6A13, TRIM29, KRTAP10-4, MEPCE, PCDHGB5, DLX6, PLEKHA5, IGFLR1, OR4C3, PPP4R3A, JPH1, LSM14B, SERPINA10, OR10J5, KCND2, CPT2, MED14, CCNB3, GALNT14, LRRC14, TELO2, AFF2, PKN2, NPNT, RIOX2, TTC3, TDO2, PUS7L, PCDH10, PWWP2B, PRKAG2, ESF1, ABCA8, PIK3R3, CYLD, SLC20A1, RBFOX1, TUBB4A, PDZK1, CLVS2, DDX19B, FOXE1, RPL9, SLC22A6, CCDC66, EXT2, ANO8, CA2, RBM26, COL14A1, NHERF4, OR2T33, KCNJ2, SREBF2, GPR153, TMEM63B, IRF2, CEACAM8, KRT25, RPE, KCNC4, TBC1D1, NUP153, ZCCHC2, SLCO2B1, TPCN2, CCT7, KIF4A, RBM33, EEF2, CHD8, FUNDC2, GAS6, ZC3H6, OR8J1, CD180, GPC5, PRKCH, ABTB2, LTO1, CLPTM1L, MTCL2, ODF2, CLPTM1, TAPBP, DRD3, TAOK3, MAP9, USP11, MYOM3, TRIM72, OR8H3, TMEM168, HRG, POTEB3, OSBPL2, NYAP1, TSPAN11, PKP4, COPS2, IVL, SYNM, IL17RC, RAB11FIP1, PRDM11, FAM90A1, INSYN2A, PREX2, ZNF777, SEC31A, PDE10A, PCDHA12, BIRC2, RNPEPL1, MKNK2, CYGB, EIF4G3, NLN, CNBD2, GPR151, LTBP1, SMC4, MPPED1, SLC5A4, ZFP37, TCHH, RBM10, TRPM7, FBXW11, MUC16, MMP17, RET, EPM2AIP1, ELFN2, ZW10, ZCCHC8, TGFBR3, MCCC1, NPTN, SLC27A4, DLX3, INSR, SLC39A12, CPS1, ADAMTS7, KRT27, GSX1, POLG2, TUBB6, SCAPER, OR4X1, RBM7
